Paper: PMC10616203
Gene lists read by software from the paper's tables and supplementary files (Rummagene). Names were converted to human gene symbols, whatever the organism studied; row order is not kept.

Column: 41598_2023_Article_45987.nxml--Unnamed_5
Caption: The computation matrix table for the mixture proportion formulation is presented in Table **2**  Second order mixture formulation matrix table for control pointsResponseC1C2C3C4C5C12C13C14C15C23C24C25C34C35C45
Genes (10): C2 C3 C4A C5 MIEN1 NUCLEOLIN PLAC8 POLR3F POLR3H SUPT20H
